Paper: PMC11640528
Source: Rummagene, which extracts columns of genes from supplementary tables. Genes are given as human symbols even where the study used another organism, and not in the table's order.

Column: cells-13-02022.nxml-Table_1-Target
Genes (5): EIF2AK3, PTPA, LPAR1, NR2F1, PTK2
